Source: Rummagene, which extracts columns of genes from supplementary tables. Genes are given as human symbols even where the study used another organism, and not in the table's order.

Genes (12): GTF3C2 POLR2A POLR3A GTF3C5 GTF3A TBP GTF3C1 GTF3C4 GTF3C3 BRF1 BRF2 GTF3C6
Column: 41467_2022_28144_MOESM5_ESM.xlsx-Sheet1-Unnamed_1
Caption: Viral peaks were called using MACS**2**  Supplemenary Data Set 2

Paper: PMC8810925
